Paper: PMC9741011
Gene lists read by software from the paper's tables and supplementary files (Rummagene). Names were converted to human gene symbols, whatever the organism studied; row order is not kept.

Column: cancers-14-05942.nxml--Gene_Mutated
Caption: KRAS (G12D, G13D, and G12V), and NRAS (Q61K, Q61R, G12D, G13D, G12S, and G12A; **Table 1**)  Summary of protein changes for 64 PID-related genes identified in patients with the following cancer types: ALL, AML, NBL, RT, and WT. All data were extracted individually for each cancer type on cBioPortal and then summarizedALLWTNBLAMLRT
Genes (64): ACTB ADAM17 ATM C5 CARD11 CARD9 CREBBP CSF3R CXCR4 DGKE DNAAF2 DNAAF3 DNAH1 DNAH11 DNAH5 DOCK8 DRC4 ERCC3 ETV6 F7 FANCA FANCE FANCM FAT4 GATA1 GATA2 HYDIN IKBKB IKZF1 IL7R JAK1 JAK2 JAK3 KDM6A KMT2D KRAS MLPH MSN NBN NFAT5 NFKB1 NLRC4 NLRP12 NLRP3 NRAS PCCA POLE PRKDC PTPRC RAC2 RAD50 RNASEH2B RNF168 RNF31 RORC SKIC3 SLC39A4 SPINK5 STIM1 STK4 TCF3 TERT TYK2 ZAP70
